Source: Rummagene, which extracts columns of genes from supplementary tables. Genes are given as human symbols even where the study used another organism, and not in the table's order.

Genes (7): ATP5MC1, ATP5MC2, ATP5MC3, GAPDH, IL6, STING1, TSLP
Column: 12931_2025_3299_MOESM2_ESM.docx-0-Gene

Paper: PMC12181862
